Paper: PMC5638020
Source: Rummagene, which extracts columns of genes from supplementary tables. Genes are given as human symbols even where the study used another organism, and not in the table's order.

Column: mmc1.xlsx-1-Gene_Symbol
Caption: penetrant micronucleation phenotype was caused by an siRNA targeting BAF (Figures 2B and 2C; **Table S1**)  Table S1. Results from the siRNA Screen, Related to Figure 2BFraction of total is shown for each of the phenotype classes as annotated by supervised machine learning software CellCognition. Target gene and siRNA ID are indicated as well
Genes (1169): MDH2 RAB8A TRMT1 LSM14A YEATS4 HPCAL1 PRR13 AGMAT SLC30A3 DPEP3 EME1 TMEM170A RBBP4 ELF3 KIF12 BFAR LDHAL6A PJA2 HLCS KCNAB3 TUBA1B MKI67 PRDM13 GNB4 OIP5 ZNF205 ZNF549 AKAP4 ANKEF1 UCP3 CLDN10 ARL4A NEK3 CRTAP M6PR NUTF2 H2AC25 CPVL GALNT5 ZBED2 CD6 CTSG LRWD1 ABHD16A JPH2 RGMA FAM76B HNMT SPATC1 KNOP1 RRS1 CALB2 HGS GJB1 SYT8 FATE1 E2F3 CNGB1 RAB25 NAT10 RTP3 CLPB DYNC1LI2 CEACAM8 ACADVL FANCI AURKC ALDH3B1 CELF6 GTPBP4 IL17C SCGB1D1 PRKCQ ZSCAN26 MAD2L1 TPCN1 PRR14L CA4 CBFA2T2 ADAT1 ZW10 SNRPF MEN1 SELENON DEPDC7 HTR5A DHPS AGBL5 MYORG AXDND1 SENP5 PDRG1 ZC4H2 RBM10 IL10RA UTP15 LRP5 HNRNPA2B1 SURF6 NPM3 ANAPC2 FARSB RNASEH2C RXFP2 KCNMB3 INHBA RPS3 SCD5 AP1M2 KLRG2 NDUFB9 AURKA TPCN2 CBFB MAN1C1 CCL1 CDK11B ALKBH8 TLR2 OR51M1 SREBF2 CHRNA5 REEP4 CEP55 NSG2 CDC16 SMIM14 NCF2 ZBTB37 POU2F2 PAFAH1B1 KEAP1 NBL1 TMPO VN1R1 ZNF155 TOP2B S100A10 LZIC ZFYVE27 TRNT1 HAVCR2 SHISA2 CKAP2 XKR6 SLC25A34 SAMD9L OR2L3 OR13C4 TKFC MSL3 TRIM21 GAK GPR61 SEZ6L2 TUBA4A KRT28 OR2L13 TNKS TCTN3 CHRDL1 YRDC ZHX2 GPX5 SLC37A4 TPGS2 SON ST6GAL2 USP29 RHBDL1 MSI2 ISLR ZC3H8 NUDC LRRC39 KALRN H1-10 BRWD1 ADAM17 PDE4B TNP2 MOGS ARL15 GSTM4 IFNK PPP1R35 ZNF641 UBALD2 CRADD MEF2D WDR12 AKAP5 P2RY10 TBCC CTLA4 PLK1 CLDND1 PTAFR ASCC3 ADAM33 GPR19 RPAIN HPCA RET CACNG4 CDCA8 OFD1 PTER POLG SFMBT1 DDX5 ANAPC5 RTKN2 KDM5C U2AF2 SEC23A TESK1 DSCAM OR1D2 DLL4 STN1 ATP11C OTOS CMKLR2 SIRT3 TMEM185A TIMCC IBSP GARIN2 ZNF16 PIK3CG EZR TAF7L SART1 SMDT1 CDC6 MYO18A GNPTAB CPA2 ADCY10 COA3 PES1 ITGB1BP1 SLAMF8 WEE1 SREK1 RBM41 AKR1C4 INCENP RFLNA S100A11 CENPK AGO1 KIFC2 TRPV4 TCERG1L PRICKLE2 MCAM PRSS55 UPP1 TLR1 MAGEE1 PTK7 NEURL1 CABYR ARPC2 KIF20A ALKBH1 CDC40 PTGS2 TUBB2A WNK4 PSD USE1 ZNF57 KCTD13 SGO1 GLIPR1L2 TRPV1 CACNG3 ARHGEF17 TM2D1 EYA4 NOP58 CAPG CCNA2 SLC5A2 FZD8 DDX18 PRKACB DPH7 BRI3 DMBT1 SGO2 SLC25A47 TMEM245 BACE1 KIFC1 NUP133 USPL1 SPANXN4 FPR1 TOR4A EBNA1BP2 PPP5C CCDC86 KIF4A CARD8 ABTB1 SEMA3C LMNA ERCC4 TRMU MYH4 NFKBIE MATCAP2 SAP30BP DEFB124 CPA5 FAM167A MED12 HSBP1 PHPT1 MZF1 HIGD2A ANXA10 CLCNKB WNT4 CEP192 SMC1A HOOK1 EXOC3 NOL3 SMC2 GRID1 CDK13 ZNF358 SLC35D2 SYP CBX7 SLC51A C2CD3 CXCL8 ANGEL1 ATOH8 TMEM201 KIF2A ZC3H4 USP32 GABRD ZNF668 LNX1 LMX1A BRCA2 KIF2B RBBP9 APOBEC3D PKD2L2 MACF1 C9orf72 KLK11 NTMT1 GAD1 IARS1 LANCL1 SIGLEC1 LRRFIP1 PI4K2B MYL6B NEO1 PWP2 NIFK TUBB3 C3orf52 RFX6 BLM HAUS4 NLE1 GNAS CCT8 OGG1 JAG2 KLK15 GJC3 TXNDC9 UBE2M LPCAT4 SEPHS1 PROM1 GGTLC2 SALL3 ACY3 LSM2 PALM OXGR1 CYP2C19 HLA-DQA1 GUCA2B GORASP1 OVGP1 PRPF19 PIGR CUL3 DDRGK1 E2F2 GABRR1 SPRR2A ARL14 VMA22 DTL KIF23 STARD6 BRD9 DDX46 INIP UCK1 POLD3 MICALL2 EIF2AK3 RNF113B RGS11 PPP1CB KRT5 CMBL PRSS35 TUBG2 NCOA6 PDZRN3 FIZ1 DCLRE1C RAB22A PLCB2 CASC3 CEP135 SPATA2L ELOVL4 HCFC1 MSTO1 OR2L8 TEKT2 PGM3 RABGGTB CCDC70 MGAT4B S1PR5 SLCO4A1 XYLT2 CENPE WDR26 TRAF3 BAZ1A ZNF670 COA7 SF3B5 RAD21 CDH1 ZNF713 ARHGAP17 COL25A1 NSUN7 LRTM2 LIMD1 RANBP3 TMEM69 ZCCHC10 SMU1 PRMT2IP IDH1 MTFP1 TAGLN2 ZNF445 ATAD1 TDG PKN3 NTRK3 RNF141 CD248 SH2D3A NPM1 TRIR IK NDEL1 KCNH4 ITM2B ZWINT CDKN2A PDZD4 VAMP1 CPM RELCH CIBAR2 TRUB2 TTBK1 STRN RTN4IP1 PRKAB1 RAB29 BUB1B SF3B1 PATE2 PALB2 SCN5A DDX21 NOD1 RRP9 CCDC9 CFAP65 BCR PRRX2 VPS13D PRMT1 CETN1 SRP14 CD244 CYP4F22 DUSP8 DNAH10 KIF21B RPS14 FZD9 BUB1 CWC27 PPM1F SNX29 DOK1 MTREX ANAPC10 TNFAIP1 SIPA1 ZNF85 CARMIL3 LIPE FAM184A PINX1 CCDC149 RGR TMEM71 CALHM1 RYK TTLL12 CALHM6 LRRC52 NECTIN4 NSFL1C GMNN NRAP CDC23 ARHGAP30 THEMIS2 FCRL6 ALOX15B PPWD1 PCDHB5 DLD BUD31 KY HINFP HK1 BUB3 DGAT2 SEC23B RSPO2 KIF2C CDC20 PDK1 SKA2 OR4K13 HMGN5 TBC1D20 TRPM6 B3GNT4 CHST8 DPP7 CRYBG3 PLEKHM1 SARS2 GTF2I PDE3A FXYD5 RCC1 CCDC137 COG7 DQX1 ADAM19 SMIM12 ANKRD20A1 ARHGEF11 ABLIM1 LCK SCGB2A2 DRD1 LAMC1 UPK3B ZBTB40 NKTR BANF1 FAM234A PRMT6 RABGEF1 C5orf24 UBQLN2 GRHL3 MAPRE3 UACA CYP46A1 GORAB DDX52 RDH10 PPP1R26 RAC2 F2RL2 HAUS7 NACA2 LILRA3 NKX6-2 CCDC89 CTSB RCAN3 N4BP2 C21orf91 LPP RNF214 PPIE C1GALT1 VRK1 SUPT6H RPS6KA2 TNNT3 BCL2L13 SH2D4A RRAGA FYTTD1 GPX2 DDX27 FFAR3 PSTK SIGLEC11 SLC30A2 STK16 DDX24 SKIC8 TMEM200A CDK5RAP2 H2AC17 EGLN2 PEX13 WBP2NL RRAS MASTL OR51E1 FABP3 FOXN3 ECT2 KCNK18 MYD88 ARHGEF15 GJB3 TOPORS PAN2 MLNR PRG2 SASS6 RMDN1 UCN PRPF8 PRMT5 LDLRAD4 STEAP3 ITPR1 TMEM129 BCL2 PRKG1 SUMO1 IL4R GALR3 ALDH16A1 SLC30A8 KRTAP19-7 TMEM120A OR52E4 WDR89 DCAF13 KCNT2 PASK ARMC1 BCL2L15 CTRC MAP3K2 SULT1A2 RAD23A TSSK3 BAHD1 HACL2 TBC1D17 RPF1 UTP4 RGL4 SMC3 ZNF189 GZMA ACTRT2 CRYGA ARL5A IQUB LCE5A CLEC4C RDH8 SPC24 ZNFX1 KANSL1 SH3PXD2A ZNF165 SLC2A8 ZSCAN31 IRF2BPL SNF8 HHIP GTSF1L MAGEC3 NDUFB10 AURKB ACAD9 DDX1 TIPARP CDKL5 IL18R1 PIPOX ESPL1 NKAP SUN5 TCP1 NDUFA3 SLC5A3 PIP TCEAL2 POF1B PITPNB PI4KB STK39 CTNNBL1 MED27 SEC24B LGR4 ARHGEF25 U2AF1 WDR41 EIF3A MAP3K20 ZNF575 IL17RB FOSL2 SAFB EHD2 PTGER2 MAD1L1 NEDD4L CCL28 SKA1 SOD1 PPP2CA ACVR1C BCAS2 CCNB1 LRP10 FBLN5 MYOG KATNAL1 HMBS NACC2 RNF215 PLRG1 MEIG1 CENPO HSPBAP1 ZWILCH TTF2 LHPP KCNK6 PML ASIC3 PPP2R1A PREX1 SF3A1 NEGR1 PSMD6 RXFP4 MC5R FOXL2 NEK10 ITGA11 MAMDC4 METTL18 ACTR3B GABRA6 FKBP9 C1orf50 PSMD13 CDCA5 CIT SLC16A9 MID2 GLRX C1QTNF2 KMT2C CDC27 B3GLCT WFS1 ANAPC11 FGFR2 CTRL MEGF11 XAB2 SLU7 ZNF664 PGAP6 RCN3 TSPYL1 FGL2 AIRIM SCNN1A HAUS3 ALDH9A1 FAM47B ANKFN1 DBP SLAMF1 SP2 PDYN XPNPEP3 RBBP6 HAUS1 KCNN4 BMPR1A TUBB4B DDX56 CDT1 NR1D1 AADAT PINK1 TUBGCP6 UNC93A CRABP1 ADAMTS5 ARL8A ZNF385C GLT1D1 SNW1 ZNF688 RBP5 MOCS1 EIF2B2 EFTUD2 RASL11A KIF16B DIRAS3 KRTAP13-2 SMAD2 MMADHC RUVBL2 FAM181A ARSL KATNA1 ARL13B COL5A1 SELENOP SNRPG PGGT1B DDX51 FSAF1 SFMBT2 C1RL XRCC5 SLC60A1 SLC68A1 COTL1 TMEM134 USP30 PDIA6 EGFL6 CXorf38 TTYH3 TTR OSM APC2 SCN11A NMNAT1 PRPH LCN9 SPRING1 ZNF511 HDX MYH9 TMEM167B GTPBP1 EMD SMARCD3 FKBP6 ECD RHOT2 GEM ADH7 MTBP TRPC3 EIF3F TMEM64 SNRNP200 HIVEP1 ACOT4 PUM3 BBLN DOCK2 UCHL5 CIPC PAPSS1 SNTG2 H2AC14 EML3 NDST4 COMMD1 ASB1 DUOX2 GEMIN6 OR2T8 ARL4C GRIK3 HMMR NME8 AMPD3 BAAT WDR5B ANXA11 AAK1 PRC1 RASGRP3 KLK1 NUCLEOLIN KIF18A CLASP1 NUP214 SESTD1 TNIP2 PSMD8 TMEM125 HSD17B7 ZNF354B GALC LRRC71 LEKR1 MAN2C1 AVPR2 GUCY2C AMOTL2 GPRIN1 LY86 TOMM22 NTN3 ADAMTS4 GAA ZNF786 KAT8 ETNPPL C1orf210 KIF22 SOX17 PRSS3 SLC25A5 CNTN6 ZBTB18 IL18BP BTN3A2 TMEM182 CXorf58 SLC13A3 SLC33A2 RNASE4 DGKI CRISP2 UMPS COCH MPHOSPH10 P3H4 CCDC51 MGLL HEXIM2 TUBG1 ABCB8 KIF14 PHIP XRCC6 ACTMAP PPP2R2B ADARB1 PRPH2 SSUH2 SLCO6A1 PLK4 HP1BP3 LIMK1 LHFPL6 IFNW1 MCPH1 PLXNC1 DDX41 UBL5 KCNN1 TOR1AIP1 TCF25 NAGS GPR68 ZSCAN2 ANAPC13 ICAM3 PROSER1 WNT2 CDC5L NPR3 MRRF DSE FBL CELA3A KCNK5 MNT CSN3 DYNC1H1 FANCE PCDH18 GIMAP5 IFT122 CHAF1B TMEM164 TACC3 ZNF750 SNU13 PLK2 PRTN3 PAPPA CENPF BARD1 ZNF583 SLC22A12 OR5V1 GOSR2 TNFSF10 SPP1 EPPIN MAOA MFAP1 MAP2K5 ASB2 SIGMAR1 PTGR2 CABP7 RRM2B FIGN RYR2 EMC10 NR5A1 TDO2 ANLN FGF12 TAAR1 GRK5 ST14 GJA5 NOP2 SART3 VTI1A QRFP SRSF1 PEX10 RFLNB HSFX1 GLT8D1 NEK9 ITGA6 NUSAP1 CD5 CREB5 ASB12 NEUROD1 ASPM TOB1 FANCC COX7A2L TXNL4A RIPK4 PRPF6 RAB24 EGFL7 ZNF114 DMRTC1 FITM1 CDH5 UTS2 GDF9 AIFM3 LBP MAB21L4 HTR1B CYC1 H1-8 KCNJ6 ZNF561 SIRAL1 PAK2 RHBDD3 PPP1R1B C1QB PPM1L EDC4 WDR81 GOLGA2 SIRT2 CCDC121 CA12 OR2T12 RAB37 PRKCE HEATR1 UBQLNL C1orf74 ZFP3 TRMT44 ZNF35 ANAPC4 CCP110 DLGAP1 ZNF362 PEAK3 TLR3 LRP1 USP1 RRP1 GPR55 SCN1B CNTFR CCL21 KNSTRN NIPAL2 AVEN KRTAP19-6 PLK3 ENOX2 GET1 ACKR3 TREML4 PROC LMTK3 PCF11 S100A2 USF1 PLCD3 PYGB SLC75A1 SRF ELK1 CCAR1 PLAC8L1 CAMKV CENPT TRPA1 TNC DGCR6 DOCK9 ELAC2 SAP30 DDX47 KCNH7 OR4D1
